Paper: PMC5198995
Gene lists read by software from the paper's tables and supplementary files (Rummagene). Names were converted to human gene symbols, whatever the organism studied; row order is not kept.

Column: pgen.1006482.s006.xlsx-Feuil1-Unnamed_5
Caption: from the dbSNP database (dbSNP build 139), 156 variants still remained (Table 4 and **S2 Table**)  List of the 156 variants detected by targeting sequencing.(XLSX)  Click here for additional data file
Genes (9): C5orf46, GDNF, NADK2, NIPBL, NUP155, RANBP3L, SLC1A3, SPEF2, WDR70
